Paper: PMC6581864
Gene lists read by software from the paper's tables and supplementary files (Rummagene). Names were converted to human gene symbols, whatever the organism studied; row order is not kept.

Column: mBio.01193-19-st006.xlsx-Sheet0-TABLE_S6_Ingenuity_Upstream_Regulatory_analysis_of_host_differentially_expressed_genes
Genes (800): PRKCD, BTRC, CXCL12, POU5F1, IL6, GPX1, PPARG, FOXA1, USF1, HOXD10, STAT3, LONP1, E2F4, ANLN, EBF1, DGKH, ZFP91, ZMYND10, EIF3M, LMNA, IFNA17, P2RY2, RORC, CD28, P2RX7, SMPD2, PARP9, MSR1, RIGI, NOX4, IL21, DAPK1, PLG, IFNB1, CTSZ, PPP2R2A, CTLA4, NELFA, CD300C, TAC1, RABL6, THRAP3, FASLG, CSF2, CD163, TRAF3IP2, PRDM1, TRIL, HYAL1, PTHLH, SPARC, ELF1, TSC22D1, CIITA, SP4, HDAC6, UFD1, ATG7, CDKN2C, HR, HSF1, PRKAA2, S1PR3, SMPD3, SMPD1, PSMD10, TNFRSF9, ACKR1, LPAR1, ITGAL, RNASE2, IL36A, TNFSF9, NOS2, PIK3R1, TLR5, RELB, TGFB1, EGR1, SREBF1, BIRC2, HLA-G, NR1H4, PTAFR, MDM2, RELA, MAP3K8, CD47, CEBPE, CRP, VCAN, TFEB, CD46, PRKAA1, PLA2G4A, SPRY2, CCR2, MYOCD, LRP6, PTGS2, XIAP, RFXAP, IGF1, PLA2G2A, PRKCA, EIF2AK2, PRKCZ, EGLN2, CBX7, DCN, PIN1, TNIP3, RBM5, AKT3, NELFCD, IL3, AREG, ESRRG, ELF5, PTGER2, RNASE1, NPC1, NFYB, RAD21, ADIPOQ, NOTCH1, HTR7, ERG, UPF2, TSC22D3, MFAP2, REV1, FOXP1, FOXM1, IL5, ESR2, MUC1, TNF, RTKN, PLCE1, PRDM5, IL18RAP, IL33R, MACROH2A1, IL17F, TP63, NSD3, GRK2, ADAM12, CHEK1, ITGB1, CDK4, PDCD1, SCARB1, HP, TFRC, SUMO3, CASP8, CTNNBIP1, TICAM1, BCL6B, ISG15, ADORA3, EFNA4, MAPK14, DNAJB4, BCL11B, NR3C2, ETV5, PPP2R5C, OGA, NLRP12, CARD11, GATA3, HGF, TNFRSF8, PIM3, FGF2, APP, TLE1, SHH, PAEP, NFATC2, RBL1, PHLPP1, IKZF1, CBFA2T3, ATF4, HS6ST1, ATF6, LY96, IRF2, CEBPB, NEUROG1, POSTN, CREB1, GDF9, MEFV, TLR8, CIP2A, TRIM37, DEK, PLAAT4, TIGIT, POPDC2, CLDN7, EGFR, MAP3K14, CD69, USF2, LEF1, E2F3, ZC3HAV1, ECSIT, ANXA1, CXCL8, HCK, TCIM, TP53, HSPB2, PTH1R, TAL1, SAA1, RFX5, PRKCI, ALK, FOXP3, TNFSF10, B4GALT6, S100A6, DAPK3, PYCARD, IKZF3, MAP3K7, SHC1, AR, CCL18, TP73, CASP10, GPR32, TBP, PADI2, EFNA5, FAT1, ARID3B, PRTN3, MYBL2, N4BP1, DACH1, NR4A1, DNMT3B, PFKFB3, OSCAR, JUNB, LGALS3, JAG2, VCP, TNFAIP3, MYD88, RFXANK, NCOR2, FPR2, SIRT1, SPI1, ZMIZ2, EFNA2, NFATC3, ETS1, IL25, SAMHD1, CD3E, YAP1, IL33, P2RY6, COMMD1, ZC3H12A, EIF4E, MET, JAK3, CREM, NFKB1, TCF4, TXN, HSPB6, S100A8, MAP2K4, IL32, FANCC, IL18, STUB1, SLC5A8, IL2, AXL, HTRA1, TLR1, STAT6, UXT, MMP2, MRTFA, F2, FCER1G, SMARCA4, FABP5, IGBP1, NKX2-1, AP2M1, UBE2I, FCGR2B, PRKDC, SELPLG, HRAS, XBP1, PIM1, IFNAR1, NIBAN2, TREM1, CXCR4, NFIX, TLR2, SPHK1, CD40LG, EIF3E, ELF4, CUX1, PSMD14, PARP1, H3C14, CREBBP, FBN1, MYC, PTEN, PIK3CA, STAT5A, E2F2, ETV4, SOX11, MAPK8, BSG, BMP7, JAK1, GFI1, COL18A1, ELK1, OCLN, PLCD4, RUNX1, ITGAV, FFAR4, HMOX1, IQGAP1, E2F1, IL31, BECN1, CCND1, VAV1, POLR2A, SUFU, STAT1, POU2F2, PDPK1, IFNL4, KAT2B, OSM, E2F8, ATM, LAIR1, LPL, FAS, KRT14, NELFE, SIRT6, ULBP1, MYOC, STAT4, KDM5B, PRL, MAPKAPK2, DNAJA3, SFTPA1, HOXA10, RARB, SCUBE3, CDH1, ITGA5, MAPK1, PGR, LPAR2, TSLP, DSP, SLAMF1, TNIK, LEP, PHB2, PDCD4, ABL2, LTB4R, MAVS, NFYC, TGM2, RNF144B, FLII, SUZ12, IL1RAP, CABIN1, CLU, AGER, FOXL2, PTGER4, AHI1, PRMT2, MMP1, FOS, TAF4B, FOXO1, CCN5, NAA30, EBI3, FOSL1, MAPK9, DICER1, CD14, CITED2, NAMPT, ANXA2, SRSF2, LCK, NOX5, TRPM2, IRAK1, CARM1, NCR2, MTOR, MAP2K6, RARA, PURA, GCA, IRAK2, TCF7L2, NCOA3, GAPDH, IKBKG, CRLF1, HNRNPA2B1, JAK2, TNFSF11, AJUBA, IRF9, IL15RA, DHX9, LAMA3, IFNG, FGF7, MYB, ACSL5, NFE2L2, RAF1, GRN, IL7, CDKN2A, PELI1, CD40, CEBPA, HIF1A, SARM1, MDGA2, RBL2, TLR4, PRKD1, KEAP1, IFNL2, TLR3, JMJD6, SOCS1, TNFRSF12A, CHD3, CDC73, KIT, PIWIL2, SMC3, BRAF, ZYX, ATR, IL36R, IL12B, SMARCB1, TMEM9B, SCD, MTA3, LPA, TNFRSF25, PML, CDKN1A, ZNF423, HS6ST2, ONECUT1, CDKN1B, SRC, BGN, NFATC1, S100A7, PSMD4, EGLN3, RBPJ, SERPINB2, IFNL1, LILRA2, IFNAR2, NLRC5, CCDC134, ITGA4, SYK, MAP2K7, CAPN3, LGALS8, SYVN1, HDAC1, BCL2L1, IL36G, PDE4B, CLEC2D, MERTK, IL4, FCGR2A, FGFR1, EHF, MITF, CSF1, SERPINA1, F7, PRKCE, LIPE, HMGB2, KLRD1, LILRB4, RPS6KB1, TNFSF12, KRAS, IL10RA, MAP2K3, CD44, FN1, NR3C1, ABL1, IL11, VDR, THBD, JUN, CSF3, TAC4, EFNA1, LY6E, PHLPP2, ICAM1, RAC1, RETN, RACK1, IL1A, FASN, CD4, IRF8, OGT, RXRA, FOXO3, NUPR1, ITGB2, BMP4, IL17A, MED6, CTNNB1, LIN28A, EP300, IL27, BMI1, EFNA3, PPP2CA, DHX58, E2F7, FGF10, GSK3B, IKBKB, LRIG1, PPP2R5B, TLR7, IL9, IL1RN, RUVBL2, SPDEF, THRB, YBX1, DDX5, CCNT1, TIRAP, STK11, SOX4, CDK9, LPAR3, PKM, MMP8, SP1, ABCA1, KLF6, TRIM38, STK40, H2AZ1, ANPEP, ACTN4, SUMO1, ENG, COL1A1, HAVCR2, DUSP1, SETD7, GNA15, VHL, IFNA2, BRCA1, PORCN, MIF, MMP12, PDLIM2, ETS2, MAP2K1, HSPB8, WT1, MVP, NPC2, MAP3K3, SH3KBP1, IL37, ITGB3, CACNA1C, S100A10, ZBED6, DPH5, CYBB, IRF3, DCAF1, PROK2, PLAUR, TNFSF14, SP100, WAS, HSF2, PLAA, ATF3, ESR1, SERPINF1, NPM1, EWSR1, RB1, MAML1, TRAF2, ANG, IRF1, PDK4, LBP, KCNMA1, BIRC3, RBX1, CD24, TCF7, USP18, SAFB, HMGB1, TRAF6, WNT5A, NFKBIA, ZEB1, TNFRSF13C, S1PR1, GHRHR, TRAF3, BTK, TAPBP, SOCS3, HSPB3, THBS1, HAS1, CTSB, EPO, CEBPD, ATF1, TERT, NPLOC4, RIPK1, TLR9, APOE, MED1, IL13, RHOH, ERBB2, NCR1, PGF, S1PR2, GMFG, PPRC1, IL1B, PIM2, BRD2, S100A9, KLF5, NFIL3, IFNE, JUND, IKBKE, MBD2, SP3, CTCF, CCL5, ATG5, ELF3, HSPD1, HERC5, NGF, BRD4, CBX5, CNOT7, ADORA2A, LIPG, BCOR, CAMP, KLF4, SMARCE1, WNT3A, SMAD4, CTSG, SPP1, ESRRA, GSK3A, PBRM1, IRF4, ITGA3, USP21, HLF, TGFBR2, IFIH1, BMP15, IL36B, STAT2, GSTA4, IL15, EZH2, SATB1, REL, TBK1, HCAR2, IDO1, LGALS1, BCL6, CHI3L1, ABCB7, GPER1, CYP19A1, C5, PARP2, IL10, TAB1, ZXDC, CCL21, ERN1, PF4, NR4A2, CD36, FES, GLI1, TNFRSF18, NOD2, KDM3A, E2F6, COL17A1, HSP90AA1, TYK2, NLRC4, FOXD3, CDK5R1, CHUK, CDC27, CCL2, OSMR, HBP1, SLC16A3, YY1, EGF, PAF1, ELAVL1, IGFBP5, SOAT1, HNF4A, GNA14, YBX3, OLR1, RUNX3, STK17A, CHIA, TNFRSF1A, CFLAR, TBX21, TLR6, LIN9, SBDS

Column: mBio.01193-19-st007.xlsx-Positive_Correlation_Nodes-Unnamed_1
Genes (75): SBNO2, EVL, DDX60, KIF14, CEP126, MACROD2, NDFIP2, H2BC3, TAGLN2, PAPSS2, MYO7B, PSMA6, RPL22L1, TBC1D30, ALDH6A1, GPR171, OLFML2A, EIF1, EFHD2, CLCF1, OST4, PRR11, SALL2, RNF150, SERPINE1, TNFRSF10D, NR1D1, ARPC5, SEMA3D, FCAR, KLHL6, VENTX, CASZ1, WEE1, SNRPB, H3C11, BUB1B, CNFN, PPP1R3G, ATOX1, USP18, NLRP6, GNA15, NPC2, BTC, NFKB1, NEK2, PLAU, CXCL13, GRIK3, ABI3, ST8SIA4, SPHK1, MRPL33, CCDC85A, NUP62, PRR13, SYBU, RNF19B, SIGLEC10, CREM, TRAF1, COL25A1, FSTL4, SPTBN1, GMIP, TNFAIP6, DEF6, PLEKHO2, IKZF1, EFHC2, PTX3, TMEM71, IGFBP4, ALDH5A1
